Paper: PMC8051802
Source: Rummagene, which extracts columns of genes from supplementary tables. Genes are given as human symbols even where the study used another organism, and not in the table's order.

Column: pone.0246264.s004.docx-0-Genes
Caption: Fisher Scientific; Massachusetts, USA. Specific primer sequences used in this study are listed in **S1 Table**  Real-Time PCR primer sequences.(DOCX)  Click here for additional data file
Genes (11): AKT1 CD24 CD44 CSNK1G1 CSNK1G2 CSNK1G3 CTSD GREB1 PIK3R2 PSEN2 RPS6
